Paper: PMC3040261
Gene lists read by software from the paper's tables and supplementary files (Rummagene). Names were converted to human gene symbols, whatever the organism studied; row order is not kept.

Column: v1.xml-Table_2-Gene_name
Genes (32): ARRB2 UBE2L3 CAMK2A PLAT RASD1 IKBKB AGTR1 ASS1 PLA2G4A MAPK8 TNFRSF10A GCK HDAC2 XIAP NFKB1 MYH9 MDM2 STX1A MT-CO2 HSP90AA1 NOS3 ARG1 ATP2A1 INSR MGST1 BCL2 NSF MMP9 GLRX HSPA9 IREB2 HIF1A
